Paper: PMC5805611
Gene lists read by software from the paper's tables and supplementary files (Rummagene). Names were converted to human gene symbols, whatever the organism studied; row order is not kept.

Column: v1.xml-Table_1-Gene
Genes (9): ATM, CCND1, CCNE1, CDK4, CDK6, CUL1, GADD45A, PCNA, SUMO1
